Paper: PMC8490697
Source: Rummagene, which extracts columns of genes from supplementary tables. Genes are given as human symbols even where the study used another organism, and not in the table's order.

Column: Data_Sheet_1.docx-0-Protein
Caption: of immune regulators and tumor-infiltrating lymphocytes in LUAD, but there was no significant association (**Supplementary Figure 1A**)  Click here for additional data file
Genes (23): ZDHHC1 ZDHHC11 ZDHHC12 ZDHHC13 ZDHHC14 ZDHHC15 ZDHHC16 ZDHHC17 ZDHHC18 ZDHHC19 ZDHHC2 ZDHHC20 ZDHHC21 ZDHHC22 ZDHHC23 ZDHHC24 ZDHHC3 ZDHHC4 ZDHHC5 ZDHHC6 ZDHHC7 ZDHHC8 ZDHHC9
